Source: Rummagene, which extracts columns of genes from supplementary tables. Genes are given as human symbols even where the study used another organism, and not in the table's order.

Genes (106): ABCA1, ABCA13, ACOX3, ADGRL2, ANO2, ASXL1, ATRN, BAZ2B, BIRC6, CNNM1, CPAMD8, CRACR2B, CSMD1, CUBN, DCAF1, DNAJC5, DNAJC5B, DVL3, EBF4, EFL1, FANCA, FAT4, FBN1, FBN2, FBN3, FCGBP, GPRC5C, GRM4, HECTD4, HLA-DQB1, HMCN1, IGH, IGK, IGL, ITGA8, KCNMB3, KLHL8, LAMA1, LAMA5, LAMB4, LCE5A, LIMK1, LOC100996750, LRP1, LVRN, LY96, MALRD1, MDFIC, MT-CO1, MT-CYB, MT-ND4, MTERF4, MTMR3, MUC19, MUC2, MUC5AC, NBAS, NFX1, NOTCH4, NSD1, NTN3, OTOG, OTOGL, PALM2AKAP2, PAMR1, PCLO, PFN2, PIP4P1, PKD1, POLA1, PPP1R21, PRUNE2, PTPN23, PTPN5, PTPRM, RBM15, REXO1, RTTN, RUBCN, SEC16A, SERINC2, SHANK1, SIMC1, SLC35D4, SLC67A1, SON, SPATA7, SPHKAP, SV2C, SYNE1, TASOR2, TCF20, TENM2, TENM3, TENM4, TFR2, TMC4, TNRC18, TRB, TRPC1, TTN, USH2A, VWF, WFDC3, ZNF268, ZNRF3
Column: pone.0215762.s038.docx-0-Protein_Gene_symbol
Caption: Peptides identified using MS/MS by patient: TBI most affected vs control (least affected).(DOCX)  Click here for additional data file

Genes (111): ABCG5, AFF3, ARID1B, ATP9B, BRD10, C7, CA3, CACHD1, CACNA2D1, CCDC148, CCDC18, CCER1, CRCT1, CTSW, DKC1, DNAH14, DNAH9, DUOX1, EBF4, EGF, EPS8, ERBB3, FBN1, FBN2, FBXO34, FRAS1, FREM2, GLRB, HUWE1, IGFN1, IGH, IGL, ING2, IQCN, ITGB3, KCNK18, LAMA1, LRP1, LRP2, LSM12, MAN1B1, MAPRE2, MCRS1, MDFIC, MEGF10, MIPOL1, MSI2, MT-ND1, MT-ND5, MT1M, MTO1, MUC17, MUC19, MUC4, MUC5B, MUC6, MYO15A, NFASC, NFKB2, NOTCH4, NSD3, OBI1, PADI3, PAPPA, PCDH8, PCLO, PKD1, PLOD1, PLP1, POU4F3, PRAG1, PRRC2A, PSD3, PXN, REEP6, RELN, RP1, RUNX2, RXFP1, SBF1, SH2D7, SLAMF7, SLC12A1, SLC23A1, SLC25A40, SLC39A14, SMYD3, STAT1, SVEP1, SYNE2, TANC1, TBX22, TECPR1, TENM1, TF, TNFRSF14, TNRC6B, TRB, TTN, UBR7, VLDLR, VWDE, WDHD1, WDR46, ZBED4, ZFHX3, ZKSCAN7, ZNF571, ZNF646, ZNF879, ZNF91
Column: pone.0215762.s039.docx-0-Symbol
Caption: Peptides identified using MS/MS by patient TBI + CM vs TBI.(DOCX)  Click here for additional data file

Paper: PMC6485717
